Paper: PMC4508914
Source: Rummagene, which extracts columns of genes from supplementary tables. Genes are given as human symbols even where the study used another organism, and not in the table's order.

Column: srep12435-s1.pdf-6-Unnamed_4
Caption: Supplementary Information
Genes (18): BTN3A1 SH2D1A MDK IGF2R CD69 GNG11 ZAP70 PSMC4 PEG10 NFE2 B2M PBX1 ACTN1 ARHGEF4 TSPAN7 GUSB COL6A3 FNDC3A

Column: srep12435-s1.pdf-7-Unnamed_4
Caption: Supplementary Information
Genes (20): GUSB PTPRK B2M BLNK PIK3R3 CDC42EP3 CPD PSMC4 ITGA6 ZNF184 SH3BP5 TNFRSF1B UBE2J1 ENOSF1 AKAP12 LILRA2 PBX1 NID2 FRMD4B GSDME

Column: srep12435-s1.pdf-8-Unnamed_4
Caption: Supplementary Information
Genes (20): TSC2 CCN2 PMAIP1 BNIP2 NEDD4 ICAM3 MARCKS GUSB B2M PCDH9 AHDC1 GNAI1 ITM2A RBMS1 PSMC4 P2RY14 CLIC5 WASF1 JCHAIN ALOX5
